Paper: PMC6606599 (part 3 of 5)
Source: Rummagene, which extracts columns of genes from supplementary tables. Genes are given as human symbols even where the study used another organism, and not in the table's order.

Column: 41598_2019_45777_MOESM3_ESM.xlsx-SAvsVA_polyA_RNA-Table_S2_SAvsVA_Differentially_expressed_genes_PolyA_RNA-seq
Caption: identified, 1,582 down and 1,361 up in matched SA compared with VA (Supplementary Tables **S2**)  Supplementary_Table S2
Genes (1963): AAGAB AAMDC ABCA10 ABCA2 ABCA3 ABCA5 ABCA6 ABCA8 ABCA9 ABCC9 ABCD1 ABCD2 ABHD2 ABHD4 ABI3 ABL1 ACER3 ACO1 ACOT11 ACOT13 ACP5 ACSL4 ACSL5 ACSM5 ACTR2 ADA2 ADAM12 ADAM22 ADAM33 ADAM9 ADAMTS12 ADAMTS16 ADAMTS2 ADAMTSL4 ADAP2 ADCY2 ADCY3 ADCYAP1R1 ADGRA3 ADGRD1 ADGRG2 ADGRG6 ADGRL1 ADGRL2 ADH4 ADK ADM ADORA1 ADRA1B ADRA2A ADRB1 AEBP1 AFAP1L2 AFF2 AFF3 AFF4 AGFG1 AGO4 AGPAT3 AGPS AGT AHCTF1 AHCYL2 AHNAK AIF1 AIG1 AK4 AKAP1 AKIRIN1 AKR1C1 AKR1C2 AKR1C3 ALAD ALDH1A1 ALDH1A2 ALDH1L1 ALDH3A2 ALDH9A1 ALDOC ALG11 ALK ALOX15 ALOX5 ALPK3 ALPL ALX1 AMN AMOT AMOTL2 AMT ANGPT1 ANGPTL2 ANGPTL4 ANGPTL8 ANKIB1 ANKRD12 ANKRD24 ANKRD29 ANKRD30A ANKRD40 ANKS1A ANO9 ANOS1 ANXA1 ANXA11 ANXA2 ANXA3 ANXA5 ANXA7 AOAH AOX1 AP1G2 APBB1IP APBB2 APC APOB APOD APOL1 APP APPL1 AQP1 AQP6 AQP9 AR ARAP2 ARCN1 ARF4 ARFGEF2 ARG2 ARHGAP15 ARHGAP18 ARHGAP20 ARHGAP21 ARHGAP24 ARHGAP25 ARHGAP30 ARHGAP31 ARHGAP35 ARHGAP4 ARHGAP6 ARHGAP9 ARHGDIB ARHGEF10 ARHGEF25 ARHGEF4 ARHGEF40 ARHGEF6 ARHGEF7 ARID5B ARL2BP ARL4C ARL5B ARMC8 ARMCX3 ARNT2 ARPP21 ARRB2 ARRDC4 ASH1L ASPH ASPN ASPNAT ASXL2 ATF3 ATG16L2 ATL3 ATP10A ATP11B ATP13A3 ATP1A1 ATP1B1 ATP2A2 ATP2B4 ATP5MC2 ATP8B1 ATP8B2 ATP8B4 ATP9A ATPSCKMT ATR ATRN ATXN1L AXIN2 AZGP1 B4GALT2 B4GALT5 BAG5 BAIAP2 BANK1 BARX1 BBOX1 BCAM BCAT1 BCHE BCL2 BCL3 BCL7B BCL9L BDH1 BDP1 BGN BHMT2 BICD2 BICDL1 BIN2 BIRC6 BLM BLOC1S1 BLTP3A BLTP3B BLZF1 BMERB1 BMF BMP2 BMPR1A BNC1 BOC BOD1L1 BPNT2 BRD2 BST2 BTD BTF3L4 BTK BZW2 C10orf90 C11orf24 C14orf39 C1GALT1 C1QA C1QB C1QC C1QTNF1 C1R C1orf162 C1orf198 C1orf21 C1orf226 C2 C3 C3AR1 C3orf52 C4A C4B C5AR1 C6 C6orf120 C7 CA11 CA3 CABP1 CACHD1 CACNA2D1 CACUL1 CALB2 CALHM2 CALM1 CALU CAMK2G CAMSAP1 CAP2 CAPZA2 CARD16 CARNS1 CASQ2 CAST CAT CAV1 CAV2 CAVIN1 CBL CBS CCBE1 CCDC107 CCDC170 CCDC3 CCDC69 CCDC71L CCDC85C CCDC88B CCDC91 CCDC92 CCDC9B CCL21 CCN1 CCN5 CCNB1IP1 CCND1 CCND3 CCPG1 CCR1 CCR5 CCSER2 CD14 CD163 CD163L1 CD200R1 CD209 CD28 CD300A CD33 CD34 CD37 CD38 CD4 CD46 CD52 CD53 CD69 CD74 CD84 CD86 CDC14B CDC42EP2 CDC42EP3 CDC42EP4 CDC50B CDCP1 CDH11 CDH23 CDK18 CDK2AP1 CDK5RAP3 CDKN2AIP CDKN2B CDR2L CDYL2 CEACAM1 CEBPB CELF2 CEMIP2 CENPV CEP170B CEP350 CERT1 CES1 CETP CFI CFP CGN CGNL1 CHAF1A CHCHD10 CHD3 CHD9 CHI3L1 CHI3L2 CHM CHMP1B CHMP3 CHODL CHRDL1 CHST15 CHST3 CHUK CHURC1 CIDEA CIDEC CIMAP1C CISH CKAP5 CKMT1B CKMT2 CLCA2 CLDN1 CLDN11 CLDN15 CLDN5 CLEC10A CLEC7A CLIC4 CLIC5 CLIC6 CLIP1 CLIP3 CLMP CLOCK CLPTM1L CLSTN1 CLSTN2 CLSTN3 CLU CMKLR1 CMTM6 CNTNAP1 COL12A1 COL15A1 COL1A1 COL1A2 COL24A1 COL27A1 COL3A1 COL4A1 COL4A2 COL4A5 COL5A2 COL7A1 COL8A1 COLEC12 COPB2 COQ10B CORO1A CORO1C CORO2B COTL1 CPA3 CPAMD8 CPEB2 CPEB4 CPLX1 CPM CPNE2 CPT1A CPVL CPXM1 CPXM2 CR1 CREB3L2 CRIM1 CRISPLD2 CRK CRY2 CRYAB CSF1R CSF3R CSGALNACT1 CSPG4 CSRNP2 CSRP1 CSTA CTIF CTNNA1 CTNNAL1 CTSH CTSK CTSS CXCL12 CXCR4 CYB5B CYB5R3 CYBB CYGB CYP1B1 CYP26B1 CYP27A1 CYP2E1 CYP3A4 CYRIB CYTH4 CYTIP D2HGDH DAAM1 DAB2IP DACT2 DAG1 DAPK1 DCAF6 DCBLD2 DCHS1 DCN DCTN5 DDAH2 DDHD2 DDI2 DDIT4 DDO DDR2 DDX21 DDX3X DDX6 DDX60 DEFB1 DEFB132 DEGS1 DENND2A DENND2B DENND4C DEPTOR DGKA DGKZ DHCR24 DHDDS DIAPH2 DICER1 DIP2C DIS3 DIXDC1 DKK2 DLAT DLG1 DLG3 DLG4 DLGAP4 DLL1 DMD DMGDH DMKN DMRT2 DMRT3 DMTN DMXL1 DNAAF9 DNAH1 DNAJB9 DNAJC15 DNHD1 DNM1 DOCK11 DOCK2 DOCK5 DOCK6 DOCK7 DOK2 DOK3 DOK5 DOP1B DPEP2 DPH3 DPP4 DPP8 DPYSL3 DRAM1 DSC3 DSE DSEL DSP DST DTX3 DUSP22 DUSP3 DUSP4 DUSP6 DUSP8 DYNC1H1 DYNC1LI2 DYNC2H1 DYNLL2 DZIP1L EBF2 EBF3 EBF4 ECHDC3 ECM2 ECRG4 EDEM3 EDIL3 EEA1 EEF1D EFEMP1 EFHD1 EFNB3 EGFLAM EGFR EGR1 EHBP1 EHBP1L1 EHD1 EIF2AK4 EIF2S2 EIF3J EIF4A1 EIF4EBP1 ELAPOR2 ELN ELOC ELOVL1 ELOVL5 ELOVL6 EMB EMILIN1 EMILIN2 EMP1 EMP2 EMP3 EN1 ENG ENOX1 ENPEP ENPP1 ENPP2 ENPP4 EOGT EPB41L1 EPB41L3 EPB41L4B EPB42 EPDR1 EPG5 EPHB2 EPOR ERAP1 ERBB4 ERI1 ERMAP ERP29 ESR1 ESR2 ESYT2 ETF1 ETV1 EVA1C EVI2B EXD2 EXOC5 EYA2 EZR F13A1 F5 FABP3 FABP5 FADS2 FADS3 FAM107A FAM114A1 FAM13C FAM171A1 FAM199X FAM20A FAM20C FAM222B FAM240C FAM53C FARP2 FAS FAT1 FAT2 FAT3 FAU FBLIM1 FBLN1 FBLN2 FBLN7 FBP1 FBXO32 FBXW2 FBXW7 FCER1G FCGR2A FCGR2B FCGR3A FCGRT FCN1 FEN1 FERMT3 FES FGD2 FGF13 FGF2 FGFR1 FHIP2A FHL1 FIBIN FILIP1L FITM2 FKBP10 FKBP14 FKBP7 FKBP9 FLNA FLNC FMO1 FMOD FN1 FNDC1 FNDC3B FOLR2 FOS FOSB FOSL2 FOXN2 FOXN3 FPR3 FRAS1 FREM1 FRMD1 FRMD4B FSTL3 FUOM FUT4 FXYD5 FXYD6 FYB1 FZD5 G3BP2 GAB2 GALNT1 GALNT13 GALNT2 GAS6 GASK1B GATA2 GATA3 GATA6 GBP3 GCC1 GCDH GCLM GCNT1 GDE1 GEM GFPT2 GFRA1 GFRA2 GGH GGTA1 GIGYF2 GIMAP4 GIMAP5 GIMAP6 GIMAP8 GIPC1 GJC1 GLIPR1 GLIPR2 GLRX GLYAT GLYCTK GLYR1 GMFB GMFG GNA15 GNAL GNG12 GNG2 GNS GOLGA3 GOLGA5 GOLGA8H GOLGA8S GOLPH3 GORASP2 GPAT3 GPATCH11 GPC1 GPC4 GPC6 GPD1 GPD1L GPNMB GPR153 GPRASP1 GPRC5B GPRIN3 GPSM3 GPT GPX1 GPX3 GRAMD2B GRB2 GREM1 GRHL1 GRK3 GSDMD GTF2B GTF2IRD1 GTF3A GYS2 H2AX HABP4 HACD2 HACL1 HAND2 HAPSTR1 HARBI1 HAUS2 HAUS5 HAVCR2 HBP1 HCAR2 HCAR3 HCK HCLS1 HDGFL2 HERC5 HERPUD1 HES1 HES6 HEXIM1 HEY1 HID1 HIF3A HIP1 HIPK1 HIVEP1 HIVEP2 HK1 HK3 HLA-DMA HLA-DMB HLA-DPA1 HLA-DPB1 HLA-DQA1 HLA-DRA HLA-DRB1 HLA-DRB5 HNMT HOXA10 HOXA11 HOXA2 HOXA4 HOXA6 HOXA9 HOXB4 HOXC10 HOXC6 HOXC8 HOXC9 HOXD3 HOXD8 HPCAL1 HPGDS HPN HPSE2 HR HRC HRCT1 HSD17B6 HSF4 HSPA12A HSPA1A HSPA2 HSPA4 HSPA6 HSPB1 HSPB8 HSPE1 HVCN1 IBTK ICA1 ICMT ID4 IDE IDH1 IDI1 IER3 IER5 IFFO2 IFIT3 IFNAR1 IFNGR1 IFT54 IGDCC4 IGF1 IGF1R IGF2 IGFBP3 IGFBP6 IGSF9 IKZF1 IKZF4 IL10RA IL18 IL20RA IL6ST ILRUN INF2 INHBB INMT INPP5D INPP5F INSIG1 INTU IQGAP2 IRAK1 IRF1 IRF8 IRS1 IRX1 IRX2 IRX3 IRX5 IRX6 ISL1 ISLR ISYNA1 ITCH ITGA1 ITGAL ITGAM ITGAV ITGB1 ITGB1BP1 ITGB2 ITGB4 ITGB5 ITGB8 ITIH5 ITLN1 ITPK1 ITPR1 ITPR3 ITPRIPL2 ITSN1 JAML JDP2 JUN JUNB JUND KANK4 KAT2A KATNAL1 KCMF1 KCNAB2 KCNB1 KCNK6 KCNQ1 KCP KCTD10 KCTD20 KCTD9 KDM5A KIAA0040 KIAA0232 KIAA1614 KIF16B KIF19 KIF1B KIF1C KIF3B KIF5B KLB KLF10 KLF4 KLHDC7A KLHDC8B KLHL15 KLHL20 KLHL25 KLHL30 KLHL5 KLK11 KLK7 KPNA1 KPNA3 KPNA4 KRT18 KRT19 KRT8 KTN1 LAIR1 LAMB1 LAMB3 LAMC2 LAPTM4A LAPTM5 LARP4B LASP1 LAT2 LATS2 LAYN LBP LCP1 LDHA LDHD LDOC1 LEFTY2 LEP LEPR LFNG LGALS1 LGALS8 LGALS9 LGMN LHCGR LHFPL6 LILRB1 LILRB2 LILRB4 LILRB5 LIMS1 LIPT2 LMCD1 LMNA LMO2 LMO3 LNPEP LOXHD1 LOXL2 LOXL4 LPAR6 LPGAT1 LPIN3 LPP LRAT LRG1 LRIF1 LRP1 LRP1B LRP2 LRP5 LRP6 LRRC1 LRRC25 LRRN2 LRRN3 LRRN4 LRRN4CL LSAMP LSMEM1 LSP1 LST1 LTBP1 LTBP2 LTBP4 LUM LUZP1 LUZP2 LXN LY6E LYVE1 LYZ MAB21L1 MACIR MACROD1 MACROD2 MAF MAFF MAFG MAGI1 MAMDC2 MAN1A2 MAN1C1 MAP2K1 MAP3K12 MAP3K2 MAP3K20 MAP3K8 MAP4 MAP4K4 MAPK1 MAPK10 MAPK9 MAPRE1 MARCHF1 MARCHF2 MARCO MARK1 MATCAP1 MATN2 MBNL3 MC1R MCAM MCL1 MCUR1 MDGA1 MDK ME1 MED13 MED16 MEDAG MEGF8 MEGF9 MEIS1 MERTK METRNL MEX3C MFAP4 MFAP5 MGLL MGP MICAL1 MICAL3 MICALL1 MID1 MIDN MKX MLIP MLKL MMP19 MMP24 MMP24OS MMRN1 MNDA MOCS1 MOV10 MPEG1 MPZ MRPS18B MRTFB MS4A14 MS4A4A MS4A6A MS4A7 MSLN MSR1 MSRB3 MSTO1 MSX2 MT1E MT1M MTCH2 MTDH MTIF3 MTMR12 MTURN MUC16 MVD MXRA5 MXRA7 MXRA8 MYADM MYCBP2 MYEOV MYH10 MYH11 MYL9 MYLIP MYLK MYMX MYO10 MYO15B MYO1C MYO1F MYO5A MYO5B MYO6 MYOF MYRF NAA30 NABP1 NACC1 NACC2 NANOS1 NAV1 NAV2 NAV3 NBEA NBEAL1 NCAM2 NCF1 NCF2 NCF4 NCKAP1 NCKAP1L NCKAP5L NDEL1 NDFIP2 NDST1 NDUFB1 NEBL NEGR1 NEK6 NEK7 NELL2 NEURL1B NFAM1 NFASC NFAT5 NFATC4 NFIX NFKBIZ NGFR NHERF4 NHSL1 NIN NIPAL1 NIPSNAP3B NKX3-2 NMT2 NMUR1 NNAT NNMT NOP53 NOS1AP NOTCH2 NOVA1 NPL NPLOC4 NPNT NPR3 NPTXR NQO1 NR1D1 NR1D2 NR2F1 NRCAM NRIP1 NRN1 NRROS NRXN3 NSD2 NT5E NTM NTRK2 NUAK1 NUDT4 NUDT7 NUFIP2 NUP153 NUP210 NWD2 NYNRIN OAS1 OAS3 OBSCN OBSL1 OGFRL1 OGN OLFM2 OLFML1 OLFML3 OLR1 OPTN OSBPL11 OSBPL7 OSBPL8 OSBPL9 OSGIN1 OSGIN2 OSR1 OSR2 OSTM1 OTULINL P2RX4 P2RX6 P2RX7 P2RY12 P3H3 PACS1 PAK2 PALS1 PAM PAMR1 PANK1 PANK3 PAPLN PAPSS1 PAQR7 PARD3B PARM1 PARP15 PARP4 PARVG PBLD PBRM1 PCBP3 PCDH7 PCDH9 PCK2 PCLO PCOLCE PCSK5 PCYOX1 PCYT1A PDE11A PDE12 PDE1A PDE4D PDE8B PDGFRA PDGFRB PDGFRL PDK4 PDPK1 PDPN PDXK PDZD2 PDZD7 PDZD8 PEA15 PEAK1 PEMT PERP PEX2 PEX5L PFKM PFN2 PGCKA1 PGM3 PGM5 PHC1 PHC3 PHF20L1 PHKG1 PICALM PIK3AP1 PIK3C2A PIK3CD PIK3R5 PIKFYVE PILRA PIM3 PISD PITPNM3 PITX2 PJA2 PKHD1L1 PKNOX2 PLA2G15 PLA2G2A PLA2R1 PLAA PLAC9 PLAGL1 PLAT PLBD2 PLCB2 PLCD3 PLCE1 PLEK PLEKHA4 PLEKHA7 PLEKHF1 PLEKHG5 PLEKHH2 PLEKHH3 PLEKHM1 PLEKHM3 PLEKHO2 PLIN4 PLIN5 PLOD2 PLPP3 PLPP7 PLPPR4 PLTP PLXDC1 PLXNA1 PLXNA4 PMEPA1 PMP22 PNMA3 PNMA8B PNPLA3 PNPLA8 PNRC1 PODN PODXL POLK POM121 PON3 POU2F2 PPARGC1A PPM1K PPM1L PPP1R14A PPP1R15A PPP1R15B PPP1R18 PPP1R36 PPP1R3B PPP1R9A PPP2CB PPP2R1B PPP2R3A PPP3CC PPTC7 PREX2 PRG4 PRIMA1 PRKAA1 PRKAR2A PRKCA PRKCH PRKG1 PROCR PRODH PROS1 PRPS2 PRSS23 PRSS36 PSD4 PSEN1 PSEN2 PSMB9 PSMC1 PSMC2 PSMC4 PSMD1 PSMD11 PSMD14 PSMD7 PSME4 PSPN PTAFR PTAR1 PTCHD3 PTGDS PTGFRN PTGIS PTGS1 PTK7 PTN PTP4A1 PTPN11 PTPN21 PTPN4 PTPN6 PTPRC PTPRD PTPRF PTPRM PTPRO PTPRU PXDC1 PXDN PYGB PYROXD2 QRICH1 RAB29 RAB30 RAB33B RAB34 RAB3IL1 RAB5A RAB6B RAB9A RABL3 RAC2 RAD23B RAD50 RALBP1 RALGAPB RAMP2 RANBP9 RAP1B RAP1GAP2 RAPGEF1 RAPGEF3 RARRES1 RASA1 RASA3 RASA4 RASGRP2 RASGRP4 RASSF7 RB1CC1 RBM3 RBM47 RBP4 RC3H2 RCAN1 RCSD1 RDX REC8 REEP6 RELT REM1 RERGL RGCC RGL3 RGN RGP1 RGS1 RGS10 RGS11 RGS4 RGS5 RHBDF2 RHOBTB1 RHOQ RIN3 RIPOR2 RIPOR3 RLIM RMDN1 RMDN3 RNASE1 RNASE6 RND1 RND3 RNF14 RNF141 RNF145 RNF175 RNF19A RNF207 RNF227 ROBO3 ROBO4 ROCK2 ROR2 RPL10 RPL10A RPL13 RPL13A RPL18 RPL18A RPL21 RPL24 RPL28 RPL35 RPL36 RPL37A RPL39 RPL41 RPL7A RPL8 RPL9 RPRD1A RPS15A RPS16 RPS18 RPS19 RPS2 RPS27 RPS27A RPS28 RPS29 RPS3 RPS3A RPS5 RPS8 RPSA RRAS2 RSPO1 RSPO3 RSU1 RTL6 RTN4RL1 RXRG S100A10 S100A8 S100A9 S1PR1 SAA1 SAA2 SACK1F SACK1G SAMD4A SAR1A SATB2 SBDS SC5D SCARA3 SCARA5 SCARB1 SCCPDH SCEL SCIMP SCUBE2 SCYL2 SDCBP SDE2 SDSL SEC23A SEC23IP SEC24A SEC31A SECTM1 SEL1L SEL1L2 SELPLG SEMA3A SEMA3C SEMA3D SEMA3G SEMA4D SEMA5A SEPHS2 SEPTIN10 SEPTIN11 SEPTIN4 SERINC1 SERPINA1 SERPINB1 SERPINF1 SERPINI1 SERTAD1 SERTAD2 SERTM1 SESN2 SETD3 SETD7 SFPQ SFRP1 SGCB SGCD SGCG SGMS1 SH3PXD2A SHLD2 SHMT1 SHOC2 SHOX2 SIAE SIGLEC1 SIM1 SIPA1 SIPA1L1 SIRPB2 SIX1 SIX2 SKP2 SLA SLAIN2 SLC11A1 SLC14A1 SLC14A2 SLC15A3 SLC16A10 SLC16A3 SLC16A4 SLC18B1 SLC1A3 SLC20A1 SLC22A15 SLC22A17 SLC24A3 SLC25A16 SLC25A43 SLC25A51 SLC27A2 SLC27A6 SLC28A3 SLC29A2 SLC2A10 SLC2A12 SLC2A5 SLC31A1 SLC31A2 SLC35C1 SLC35E1 SLC35G1 SLC35G2 SLC38A1 SLC38A10 SLC38A12 SLC38A2 SLC39A11 SLC39A6 SLC39A8 SLC40A1 SLC43A1 SLC47A1 SLC4A3 SLC7A4 SLC7A6 SLC7A7 SLC8A1 SLC8B1 SLC9D1 SLCO2A1 SLCO2B1 SLFN11 SLFN13 SLITRK4 SLK SLPI SMCR8 SMG1 SMIM12 SMIM14 SMPD3 SMYD2 SNAI2 SNCG SNN SNTB1 SNTB2 SNX10 SNX16 SNX29 SOBP SOCS1 SOCS3 SOCS4 SOD3 SORBS1 SORBS2 SOS1 SOX9 SPAG17 SPARC SPARCL1 SPATA18 SPATS2L SPEG SPI1 SPOCK2 SPRY2 SPTY2D1 SPX SQSTM1 SRGN SRPX2 SRSF3 SSH2 SSR4 SSTR2 ST3GAL5 ST6GAL1 ST6GALNAC2 STAB1 STAM2 STARD4 STAT3 STAT4 STAU2 STEAP1 STEAP2 STEEP1 STIM1 STING1 STK11IP STK17A STK26 STK32A STK35 STK38 STK38L STK40 STMN3 STON2 STOX1 STS STX11 STX7 STXBP5 SUB1 SUCNR1 SULF1 SULF2 SULT1C4 SURF4 SUSD1 SYK SYNC SYNE3 SYNGAP1 SYNJ2BP SYNM SYNPO SYNPO2 TAF13 TAF5L TAFA2 TAGAP TAOK1 TAX1BP1 TBC1D16 TBC1D23 TBC1D9 TBC1D9B TBL1X TBX15 TBX18 TBX4 TBXAS1 TCF21 TCF7 TCIRG1 TEAD3 TENM4 TESK1 TEX2 TFDP2 TFEC TFPI TFPI2 TGFB1 TGFB1I1 TGFB2 TGFBI TGFBR2 TGM2 THAP12 THAP8 THBS1 THBS2 THSD4 THSD7A TIAM1 TIE1 TIFA TIMD4 TIMP1 TLCD2 TLCD4 TLE2 TLE4 TLN1 TLN2 TLR2 TLR4 TLR5 TLR7 TM4SF1 TMC8 TMCO6 TMED5 TMEM100 TMEM119 TMEM139 TMEM150B TMEM165 TMEM167A TMEM170B TMEM176A TMEM176B TMEM181 TMEM184B TMEM200B TMEM254 TMEM255A TMEM273 TMEM37 TMEM43 TMEM47 TMEM54 TMEM64 TMEM98 TMSB10 TMX3 TNC TNF TNFAIP2 TNFAIP6 TNFAIP8 TNFRSF14 TNFRSF1B TNFSF10 TNFSF13 TNFSF14 TNIK TNIP1 TNKS2 TNMD TNPO1 TNS1 TNS3 TNXB TOB1 TOX2 TP53BP1 TP53INP2 TPBG TPCN2 TPD52L1 TPD52L2 TPGS2 TPM1 TPPP TPRG1 TPST2 TRAF5 TRAK2 TRDN TREM2 TRIM14 TRIM2 TRIM44 TRIM6 TRIM8 TSHR TSHZ2 TSKU TSLIG3A TSPOAP1 TSTD1 TTC1 TTC7B TUBA1C TUBB2A TUBB2B TUBB4B TWF1 TWIST1 TWIST2 TYROBP UAP1 UBA7 UBE2A UBE2D4 UBE2K UBE2L6 UBE2S UBE3C UBL3 UBQLN1 UBR4 UBR5 UBXN11 UCHL1 UCP2 UEVLD UFD1 UGP2 UHMK1 ULK4 UNC13B UNC13D UNC5C UPK1B UPK3B UQCRB UQCRH URB2 USF3 USP14 USP24 USP33 USP9X UVRAG VAMP8 VASN VCL VEZT VGLL3 VIPR2 VKORC1L1 VLDLR VPS13A VSIG2 VSIG4 VTI1A WASF3 WASHC5 WBP1L WDPCP WDR7 WEE1 WIPI1 WNT2B WNT5A WT1 WTIP WWC2 XAF1 XIAP XYLT1 YAP1 YIPF5 YIPF6 YJEFN3 YPEL2 YPEL5 YTHDF3 YWHAZ ZBED6 ZBTB47 ZBTB7B ZC3H12A ZC3H12B ZCCHC24 ZDHHC13 ZDHHC14 ZDHHC3 ZFAND2A ZFHX3 ZFHX4 ZFP36 ZFR ZFYVE16 ZFYVE9 ZMAT3 ZMPSTE24 ZMYM2 ZNF106 ZNF189 ZNF219 ZNF24 ZNF334 ZNF385A ZNF449 ZNF503 ZNF541 ZNF581 ZNF630 ZNF664 ZNF844 ZNFX1 ZZEF1

Column: 41598_2019_45777_MOESM3_ESM.xlsx-SAvsVA_polyA_RNA-Unnamed_3
Caption: identified, 1,582 down and 1,361 up in matched SA compared with VA (Supplementary Tables **S2**)  Supplementary_Table S2
Genes (1982): AAGAB AAMDC ABCA10 ABCA2 ABCA3 ABCA5 ABCA6 ABCA8 ABCA9 ABCC9 ABCD1 ABCD2 ABHD2 ABHD4 ABI3 ABL1 ACER3 ACO1 ACOT11 ACOT13 ACP5 ACSL4 ACSL5 ACSM5 ACTR2 ADA2 ADAM12 ADAM22 ADAM33 ADAM9 ADAMTS12 ADAMTS16 ADAMTS2 ADAMTSL4 ADAP2 ADCY2 ADCY3 ADCYAP1R1 ADGRA3 ADGRD1 ADGRG2 ADGRG6 ADGRL1 ADGRL2 ADH4 ADK ADM ADORA1 ADRA1B ADRA2A ADRB1 AEBP1 AFAP1L2 AFF2 AFF3 AFF4 AGFG1 AGO4 AGPAT3 AGPS AGT AHCTF1 AHCYL2 AHNAK AIF1 AIG1 AK4 AKAP1 AKIRIN1 AKR1C1 AKR1C2 AKR1C3 ALAD ALDH1A1 ALDH1A2 ALDH1L1 ALDH3A2 ALDH9A1 ALDOC ALG11 ALK ALOX15 ALOX5 ALPK3 ALPL ALX1 AMN AMOT AMOTL2 AMT ANGPT1 ANGPTL2 ANGPTL4 ANGPTL8 ANKIB1 ANKRD12 ANKRD24 ANKRD29 ANKRD30A ANKRD40 ANKS1A ANO9 ANOS1 ANXA1 ANXA11 ANXA2 ANXA3 ANXA5 ANXA7 ANXA8L1 AOAH AOX1 AP1G2 APBB1IP APBB2 APC APOB APOD APOL1 APP APPL1 AQP1 AQP6 AQP9 AR ARAP2 ARCN1 ARF4 ARFGEF2 ARG2 ARHGAP11B ARHGAP15 ARHGAP18 ARHGAP20 ARHGAP21 ARHGAP24 ARHGAP25 ARHGAP30 ARHGAP31 ARHGAP35 ARHGAP4 ARHGAP6 ARHGAP9 ARHGDIB ARHGEF10 ARHGEF25 ARHGEF4 ARHGEF40 ARHGEF6 ARHGEF7 ARID5B ARL2BP ARL4C ARL5B ARMC8 ARMCX3 ARNT2 ARPP21 ARRB2 ARRDC4 ASH1L ASPH ASPN ASPNAT ASXL2 ATF3 ATG16L2 ATL3 ATP10A ATP11B ATP13A3 ATP1A1 ATP1B1 ATP2A2 ATP2B4 ATP5MC2 ATP8B1 ATP8B2 ATP8B4 ATP9A ATPSCKMT ATR ATRN ATXN1L AXIN2 AZGP1 B4GALT2 B4GALT5 BAG5 BAIAP2 BANK1 BARX1 BBOX1 BCAM BCAT1 BCHE BCL2 BCL3 BCL7B BCL9L BDH1 BDP1 BGN BHMT2 BICD2 BICDL1 BIN2 BIRC6 BLM BLOC1S1 BLTP3A BLTP3B BLZF1 BMERB1 BMF BMP2 BMPR1A BNC1 BOC BOD1L1 BPNT2 BRD2 BST2 BTD BTF3L4 BTK BZW2 C10orf90 C11orf24 C14orf39 C1GALT1 C1QA C1QB C1QC C1QTNF1 C1R C1orf162 C1orf198 C1orf21 C1orf226 C2 C3 C3AR1 C3orf52 C4A C4B C5AR1 C6 C6orf120 C7 CA11 CA3 CABP1 CACHD1 CACNA2D1 CACUL1 CALB2 CALHM2 CALM1 CALU CAMK2G CAMSAP1 CAP2 CAPZA2 CARD16 CARNS1 CASQ2 CAST CAT CAV1 CAV2 CAVIN1 CBL CBS CCBE1 CCDC107 CCDC170 CCDC3 CCDC69 CCDC71L CCDC85C CCDC88B CCDC91 CCDC92 CCDC9B CCL21 CCL3 CCL4 CCL4L2 CCL5 CCN1 CCN5 CCNB1IP1 CCND1 CCND3 CCPG1 CCR1 CCR5 CCSER2 CD14 CD163 CD163L1 CD200R1 CD209 CD28 CD300A CD33 CD34 CD37 CD38 CD4 CD46 CD52 CD53 CD69 CD74 CD84 CD86 CDC14B CDC42EP2 CDC42EP3 CDC42EP4 CDC50B CDCP1 CDH11 CDH23 CDK18 CDK2AP1 CDK5RAP3 CDKN2AIP CDKN2B CDR2L CDYL2 CEACAM1 CEBPB CELF2 CEMIP2 CENPV CEP170B CEP350 CERT1 CES1 CETP CFI CFP CGN CGNL1 CHAF1A CHCHD10 CHD3 CHD9 CHI3L1 CHI3L2 CHM CHMP1B CHMP3 CHODL CHRDL1 CHST15 CHST3 CHUK CHURC1 CIDEA CIDEC CIMAP1C CISH CKAP5 CKMT1B CKMT2 CLCA2 CLDN1 CLDN11 CLDN15 CLDN5 CLEC10A CLEC7A CLIC4 CLIC5 CLIC6 CLIP1 CLIP3 CLMP CLOCK CLPTM1L CLSTN1 CLSTN2 CLSTN3 CLU CMKLR1 CMTM6 CNTNAP1 COL12A1 COL15A1 COL1A1 COL1A2 COL24A1 COL27A1 COL3A1 COL4A1 COL4A2 COL4A5 COL5A2 COL7A1 COL8A1 COLEC12 COPB2 COQ10B CORO1A CORO1C CORO2B COTL1 CPA3 CPAMD8 CPEB2 CPEB4 CPLX1 CPM CPNE2 CPT1A CPVL CPXM1 CPXM2 CR1 CREB3L2 CRIM1 CRISPLD2 CRK CRY2 CRYAB CSF1R CSF3R CSGALNACT1 CSPG4 CSRNP2 CSRP1 CSTA CTIF CTNNA1 CTNNAL1 CTSH CTSK CTSS CXCL12 CXCR4 CYB5B CYB5R3 CYBB CYGB CYP1B1 CYP26B1 CYP27A1 CYP2E1 CYP3A4 CYRIB CYTH4 CYTIP D2HGDH DAAM1 DAB2IP DACT2 DAG1 DAPK1 DCAF6 DCBLD2 DCHS1 DCN DCTN5 DDAH2 DDHD2 DDI2 DDIT4 DDO DDR2 DDX21 DDX3X DDX6 DDX60 DEFB1 DEFB132 DEGS1 DENND2A DENND2B DENND4C DEPTOR DGKA DGKZ DHCR24 DHDDS DHRS11 DIAPH2 DICER1 DIP2C DIS3 DIXDC1 DKK2 DLAT DLG1 DLG3 DLG4 DLGAP4 DLL1 DMD DMGDH DMKN DMRT2 DMRT3 DMTN DMXL1 DNAAF9 DNAH1 DNAJB9 DNAJC15 DNHD1 DNM1 DOCK11 DOCK2 DOCK5 DOCK6 DOCK7 DOK2 DOK3 DOK5 DOP1B DPEP2 DPH3 DPP4 DPP8 DPYSL3 DRAM1 DSC3 DSE DSEL DSP DST DTX3 DUSP14 DUSP22 DUSP3 DUSP4 DUSP6 DUSP8 DYNC1H1 DYNC1LI2 DYNC2H1 DYNLL2 DZIP1L EBF2 EBF3 EBF4 ECHDC3 ECM2 ECRG4 EDEM3 EDIL3 EEA1 EEF1D EFEMP1 EFHD1 EFNB3 EGFLAM EGFR EGR1 EHBP1 EHBP1L1 EHD1 EIF2AK4 EIF2S2 EIF3J EIF4A1 EIF4EBP1 ELAPOR2 ELN ELOC ELOVL1 ELOVL5 ELOVL6 EMB EMILIN1 EMILIN2 EMP1 EMP2 EMP3 EN1 ENG ENOX1 ENPEP ENPP1 ENPP2 ENPP4 EOGT EPB41L1 EPB41L3 EPB41L4B EPB42 EPDR1 EPG5 EPHB2 EPOR ERAP1 ERBB4 ERI1 ERMAP ERP29 ESR1 ESR2 ESYT2 ETF1 ETV1 EVA1C EVI2B EXD2 EXOC5 EYA2 EZR F13A1 F5 FABP3 FABP5 FADS2 FADS3 FAM107A FAM114A1 FAM13C FAM171A1 FAM199X FAM20A FAM20C FAM222B FAM53C FARP2 FAS FAT1 FAT2 FAT3 FAU FBLIM1 FBLN1 FBLN2 FBLN7 FBP1 FBXO32 FBXW2 FBXW7 FCER1G FCGR2A FCGR2B FCGR2C FCGR3A FCGRT FCN1 FEN1 FERMT3 FES FGD2 FGF13 FGF2 FGFR1 FHIP2A FHL1 FIBIN FILIP1L FITM2 FKBP10 FKBP14 FKBP7 FKBP9 FLNA FLNC FMO1 FMOD FN1 FNDC1 FNDC3B FOLR2 FOS FOSB FOSL2 FOXN2 FOXN3 FPR3 FRAS1 FREM1 FRMD1 FRMD4B FSTL3 FUOM FUT4 FXYD5 FXYD6 FYB1 FZD5 G3BP2 GAB2 GALNT1 GALNT13 GALNT2 GAS2L2 GAS6 GASK1B GATA2 GATA3 GATA6 GBP3 GCC1 GCDH GCLM GCNT1 GDE1 GEM GFPT2 GFRA1 GFRA2 GGH GGTA1 GIGYF2 GIMAP4 GIMAP5 GIMAP6 GIMAP8 GIPC1 GJC1 GLIPR1 GLIPR2 GLRX GLYAT GLYCTK GLYR1 GMFB GMFG GNA15 GNAL GNG12 GNG2 GNS GOLGA3 GOLGA5 GOLGA8H GOLGA8S GOLPH3 GORASP2 GPATCH11 GPC1 GPC4 GPC6 GPD1 GPD1L GPNMB GPR153 GPRASP1 GPRC5B GPRIN3 GPSM3 GPT GPX1 GPX3 GRAMD2B GRB2 GREM1 GRHL1 GRK3 GSDMD GTF2B GTF2IRD1 GTF3A GYS2 H2AX HABP4 HACD2 HACL1 HAND2 HAPSTR1 HARBI1 HAUS2 HAUS5 HAVCR2 HBP1 HCAR2 HCAR3 HCK HCLS1 HDGFL2 HERC5 HERPUD1 HES1 HES6 HEXIM1 HEY1 HID1 HIF3A HIP1 HIPK1 HIVEP1 HIVEP2 HK1 HK3 HLA-DMA HLA-DMB HLA-DPA1 HLA-DPB1 HLA-DQA1 HLA-DRA HLA-DRB1 HLA-DRB5 HNMT HOXA10 HOXA11 HOXA2 HOXA4 HOXA6 HOXA9 HOXB4 HOXC10 HOXC6 HOXC8 HOXC9 HOXD3 HOXD8 HPCAL1 HPGDS HPN HPSE2 HR HRC HRCT1 HSD17B6 HSF4 HSPA12A HSPA1A HSPA2 HSPA4 HSPA6 HSPB1 HSPB8 HSPE1 HVCN1 IBTK ICA1 ICMT ID4 IDE IDH1 IDI1 IER3 IER5 IFFO2 IFIT3 IFNAR1 IFNGR1 IFT54 IGDCC4 IGF1 IGF1R IGF2 IGFBP3 IGFBP6 IGSF9 IKZF1 IKZF4 IL10RA IL18 IL20RA IL6ST ILRUN INF2 INHBB INMT INPP5D INPP5F INSIG1 INTU IQGAP2 IRAK1 IRF1 IRF8 IRS1 IRX1 IRX2 IRX3 IRX5 IRX6 ISL1 ISLR ISYNA1 ITCH ITGA1 ITGAL ITGAM ITGAV ITGB1 ITGB1BP1 ITGB2 ITGB4 ITGB5 ITGB8 ITIH5 ITLN1 ITPK1 ITPR1 ITPR3 ITPRIPL2 ITSN1 JAML JDP2 JUN JUNB JUND KANK4 KAT2A KATNAL1 KCMF1 KCNAB2 KCNB1 KCNK6 KCNQ1 KCP KCTD10 KCTD20 KCTD9 KDM5A KIAA0040 KIAA0232 KIAA1614 KIF16B KIF19 KIF1B KIF1C KIF3B KIF5B KLB KLF10 KLF4 KLHDC7A KLHDC8B KLHL15 KLHL20 KLHL25 KLHL30 KLHL5 KLK11 KLK7 KPNA1 KPNA3 KPNA4 KRT18 KRT19 KRT8 KTN1 LAIR1 LAMB1 LAMB3 LAMC2 LAPTM4A LAPTM5 LARP4B LASP1 LAT2 LATS2 LAYN LBP LCP1 LDHA LDHD LDOC1 LEFTY2 LEP LEPR LFNG LGALS1 LGALS8 LGALS9 LGMN LHCGR LHFPL6 LILRB1 LILRB2 LILRB4 LILRB5 LIMS1 LIPT2 LMCD1 LMNA LMO2 LMO3 LNPEP LOXHD1 LOXL2 LOXL4 LPAR6 LPGAT1 LPIN3 LPP LRAT LRG1 LRIF1 LRP1 LRP1B LRP2 LRP5 LRP6 LRRC1 LRRC25 LRRN2 LRRN3 LRRN4 LRRN4CL LSAMP LSMEM1 LSP1 LST1 LTBP1 LTBP2 LTBP4 LUM LUZP1 LUZP2 LXN LY6E LYVE1 LYZ MAB21L1 MACIR MACROD1 MACROD2 MAF MAFF MAFG MAGI1 MAMDC2 MAN1A2 MAN1C1 MAP2K1 MAP3K12 MAP3K2 MAP3K20 MAP3K8 MAP4 MAP4K4 MAPK1 MAPK10 MAPK9 MAPRE1 MARCHF1 MARCHF2 MARCO MARK1 MATCAP1 MATN2 MBNL3 MC1R MCAM MCL1 MCUR1 MDGA1 MDK ME1 MED13 MED16 MEDAG MEGF8 MEGF9 MEIS1 MERTK METRNL MEX3C MFAP4 MFAP5 MGLL MGP MICAL1 MICAL3 MICALL1 MID1 MIDN MKX MLIP MLKL MMP19 MMP24 MMP24OS MMRN1 MNDA MOCS1 MOV10 MPEG1 MPZ MRPS18B MRTFB MS4A14 MS4A4A MS4A6A MS4A7 MSLN MSR1 MSRB3 MSTO1 MSX2 MT-ATP6 MT-CO1 MT-CO2 MT-CO3 MT-CYB MT-ND1 MT-ND2 MT-ND3 MT-ND4 MT1E MT1M MTCH2 MTDH MTIF3 MTMR12 MTURN MUC16 MVD MXRA5 MXRA7 MXRA8 MYADM MYCBP2 MYEOV MYH10 MYH11 MYL9 MYLIP MYLK MYO10 MYO15B MYO1C MYO1F MYO5A MYO5B MYO6 MYOF MYRF NAA30 NABP1 NACC1 NACC2 NANOS1 NATD1 NAV1 NAV2 NAV3 NBEA NBEAL1 NBPF14 NCAM2 NCF1 NCF2 NCF4 NCKAP1 NCKAP1L NCKAP5L NDEL1 NDFIP2 NDST1 NDUFB1 NEBL NEGR1 NEK6 NEK7 NELL2 NEURL1B NFAM1 NFASC NFAT5 NFATC4 NFIX NFKBIZ NGFR NHERF4 NHSL1 NIN NIPAL1 NIPSNAP3B NKX3-2 NMT2 NMUR1 NNAT NNMT NOP53 NOS1AP NOTCH2 NOVA1 NPL NPLOC4 NPNT NPR3 NPTXR NQO1 NR1D1 NR1D2 NR2F1 NRCAM NRIP1 NRN1 NRROS NRXN3 NSD2 NT5E NTM NTRK2 NUAK1 NUDT4 NUDT7 NUFIP2 NUP153 NUP210 NWD2 NYNRIN OAS1 OAS3 OBSCN OBSL1 OGFRL1 OGN OLFM2 OLFML1 OLFML3 OLR1 OPTN OSBPL11 OSBPL7 OSBPL8 OSBPL9 OSGIN1 OSGIN2 OSR1 OSR2 OSTM1 OTUD7B OTULINL P2RX4 P2RX6 P2RX7 P2RY12 P3H3 PACS1 PAK2 PALS1 PAM PAMR1 PANK1 PANK3 PAPLN PAPSS1 PAQR7 PARD3B PARM1 PARP15 PARP4 PARVG PBLD PBRM1 PCBP3 PCDH7 PCDH9 PCK2 PCLO PCOLCE PCSK5 PCYOX1 PCYT1A PDE11A PDE12 PDE1A PDE4D PDE8B PDGFRA PDGFRB PDGFRL PDK4 PDPK1 PDPN PDXK PDZD2 PDZD7 PDZD8 PEA15 PEAK1 PEMT PERP PEX2 PEX5L PFKM PFN2 PGCKA1 PGM3 PGM5 PHC1 PHC3 PHF20L1 PHKG1 PICALM PIK3AP1 PIK3C2A PIK3CD PIK3R5 PIKFYVE PILRA PIM3 PISD PITPNM3 PITX2 PJA2 PKHD1L1 PKNOX2 PLA2G15 PLA2G2A PLA2R1 PLAA PLAC9 PLAGL1 PLAT PLBD2 PLCB2 PLCD3 PLCE1 PLEK PLEKHA4 PLEKHA7 PLEKHF1 PLEKHG5 PLEKHH2 PLEKHH3 PLEKHM1 PLEKHM3 PLEKHO2 PLIN4 PLIN5 PLOD2 PLPP3 PLPP7 PLPPR4 PLTP PLXDC1 PLXNA1 PLXNA4 PMEPA1 PMP22 PNMA3 PNMA8B PNPLA3 PNPLA8 PNRC1 PODN PODXL POLK POM121 PON3 POU2F2 PPARGC1A PPM1K PPM1L PPP1R14A PPP1R15A PPP1R15B PPP1R18 PPP1R36 PPP1R3B PPP1R9A PPP2CB PPP2R1B PPP2R3A PPP3CC PPTC7 PREX2 PRG4 PRIMA1 PRKAA1 PRKAR2A PRKCA PRKCH PRKG1 PROCR PRODH PROS1 PRPS2 PRSS23 PRSS36 PSD4 PSEN1 PSEN2 PSMB9 PSMC1 PSMC2 PSMC4 PSMD1 PSMD11 PSMD14 PSMD7 PSME4 PSPN PTAFR PTAR1 PTCHD3 PTGDS PTGFRN PTGIS PTGS1 PTK7 PTN PTP4A1 PTPN11 PTPN21 PTPN4 PTPN6 PTPRC PTPRD PTPRF PTPRM PTPRO PTPRU PXDC1 PXDN PYGB PYROXD2 QRICH1 RAB29 RAB30 RAB33B RAB34 RAB3IL1 RAB5A RAB6B RAB9A RABL3 RAC2 RAD23B RAD50 RALBP1 RALGAPB RAMP2 RANBP9 RAP1B RAP1GAP2 RAPGEF1 RAPGEF3 RARRES1 RASA1 RASA3 RASA4 RASGRP2 RASGRP4 RASSF7 RB1CC1 RBM3 RBM47 RBP4 RC3H2 RCAN1 RCSD1 RDX REC8 REEP6 RELT REM1 RERGL RGCC RGL3 RGN RGP1 RGS1 RGS10 RGS11 RGS4 RGS5 RHBDF2 RHOBTB1 RHOQ RIN3 RIPOR2 RIPOR3 RLIM RMDN1 RMDN3 RNASE1 RNASE6 RND1 RND3 RNF14 RNF141 RNF145 RNF175 RNF19A RNF207 ROBO3 ROBO4 ROCK2 ROR2 RPL10 RPL10A RPL13 RPL13A RPL18 RPL18A RPL21 RPL24 RPL28 RPL35 RPL36 RPL37A RPL39 RPL41 RPL7A RPL8 RPL9 RPRD1A RPS15A RPS16 RPS18 RPS19 RPS2 RPS27 RPS27A RPS28 RPS29 RPS3 RPS3A RPS5 RPS8 RPSA RRAS2 RSPO1 RSPO3 RSU1 RTL6 RTN4RL1 RXRG S100A10 S100A8 S100A9 S1PR1 SAA1 SAA2 SACK1F SACK1G SAMD4A SAR1A SATB2 SBDS SC5D SCARA3 SCARA5 SCARB1 SCCPDH SCEL SCIMP SCUBE2 SCYL2 SDCBP SDE2 SDSL SEC22B SEC23A SEC23IP SEC24A SEC31A SECTM1 SEL1L SEL1L2 SELPLG SEMA3A SEMA3C SEMA3D SEMA3G SEMA4D SEMA5A SEPHS2 SEPTIN10 SEPTIN11 SEPTIN4 SERINC1 SERPINA1 SERPINB1 SERPINF1 SERPINI1 SERTAD1 SERTAD2 SERTM1 SESN2 SETD3 SETD7 SFPQ SFRP1 SGCB SGCD SGCG SGMS1 SH3PXD2A SHLD2 SHMT1 SHOC2 SHOX2 SIAE SIGLEC1 SIM1 SIPA1 SIPA1L1 SIRPB2 SIX1 SIX2 SKP2 SLA SLAIN2 SLC11A1 SLC14A1 SLC14A2 SLC15A3 SLC16A10 SLC16A3 SLC16A4 SLC18B1 SLC1A3 SLC20A1 SLC22A15 SLC22A17 SLC24A3 SLC25A16 SLC25A43 SLC25A51 SLC27A2 SLC27A6 SLC28A3 SLC29A2 SLC2A10 SLC2A12 SLC2A5 SLC31A1 SLC31A2 SLC35C1 SLC35E1 SLC35G1 SLC35G2 SLC38A1 SLC38A10 SLC38A12 SLC38A2 SLC39A11 SLC39A6 SLC39A8 SLC40A1 SLC43A1 SLC47A1 SLC4A3 SLC7A4 SLC7A6 SLC7A7 SLC8A1 SLC8B1 SLC9D1 SLCO2A1 SLCO2B1 SLFN11 SLFN13 SLITRK4 SLK SLPI SMCR8 SMG1 SMIM12 SMIM14 SMPD3 SMYD2 SNAI2 SNCG SNN SNTB1 SNTB2 SNX10 SNX16 SNX29 SOBP SOCS1 SOCS3 SOCS4 SOD3 SORBS1 SORBS2 SOS1 SOX9 SPAG17 SPARC SPARCL1 SPATA18 SPATS2L SPEG SPI1 SPOCK2 SPRY2 SPTY2D1 SPX SQSTM1 SRGN SRPX2 SRSF3 SSH2 SSR4 SSTR2 ST3GAL5 ST6GAL1 ST6GALNAC2 STAB1 STAM2 STARD4 STAT3 STAT4 STAU2 STEAP1 STEAP2 STEEP1 STIM1 STING1 STK11IP STK17A STK26 STK32A STK35 STK38 STK38L STK40 STMN3 STON2 STOX1 STS STX11 STX7 STXBP5 SUB1 SUCNR1 SULF1 SULF2 SULT1C4 SURF4 SUSD1 SYK SYNC SYNE3 SYNGAP1 SYNJ2BP SYNM SYNPO SYNPO2 TAF13 TAF5L TAFA2 TAGAP TAOK1 TAX1BP1 TBC1D16 TBC1D23 TBC1D9 TBC1D9B TBL1X TBX15 TBX18 TBX4 TBXAS1 TCF21 TCF7 TCIRG1 TEAD3 TENM4 TESK1 TEX2 TFDP2 TFEC TFPI TFPI2 TGFB1 TGFB1I1 TGFB2 TGFBI TGFBR2 TGM2 THAP12 THAP8 THBS1 THBS2 THSD4 THSD7A TIAM1 TIE1 TIFA TIMD4 TIMP1 TLCD2 TLCD4 TLE2 TLE4 TLN1 TLN2 TLR2 TLR4 TLR5 TLR7 TM4SF1 TMC8 TMCO6 TMED5 TMEM100 TMEM119 TMEM139 TMEM150B TMEM165 TMEM167A TMEM170B TMEM176A TMEM176B TMEM181 TMEM184B TMEM200B TMEM254 TMEM255A TMEM273 TMEM37 TMEM43 TMEM47 TMEM54 TMEM64 TMEM98 TMSB10 TMX3 TNC TNF TNFAIP2 TNFAIP6 TNFAIP8 TNFRSF14 TNFRSF1B TNFSF10 TNFSF13 TNFSF14 TNIK TNIP1 TNKS2 TNMD TNPO1 TNS1 TNS3 TNXB TOB1 TOX2 TP53BP1 TP53INP2 TPBG TPCN2 TPD52L1 TPD52L2 TPGS2 TPM1 TPPP TPRG1 TPST2 TRAF5 TRAK2 TRDN TREM2 TRIM14 TRIM2 TRIM44 TRIM6 TRIM8 TSHR TSHZ2 TSKU TSLIG3A TSPOAP1 TSTD1 TTC1 TTC7B TUBA1C TUBB2A TUBB2B TUBB4B TWF1 TWIST1 TWIST2 TYROBP UAP1 UBA7 UBE2A UBE2D4 UBE2K UBE2L6 UBE2S UBE3C UBL3 UBQLN1 UBR4 UBR5 UBXN11 UCHL1 UCP2 UEVLD UFD1 UGP2 UHMK1 ULK4 UNC13B UNC13D UNC5C UPK1B UPK3B UQCRB UQCRH URB2 USF3 USP14 USP24 USP33 USP9X UVRAG VAMP8 VASN VCL VEZT VGLL3 VIPR2 VKORC1L1 VLDLR VPS13A VSIG2 VSIG4 VTI1A WASF3 WASHC5 WBP1L WDPCP WDR7 WEE1 WIPI1 WNT2B WNT5A WT1 WTIP WWC2 XAF1 XIAP XYLT1 YAP1 YIPF5 YIPF6 YJEFN3 YPEL2 YPEL5 YTHDF3 YWHAZ ZBED6 ZBTB47 ZBTB7B ZC3H12A ZC3H12B ZCCHC24 ZDHHC13 ZDHHC14 ZDHHC3 ZFAND2A ZFHX3 ZFHX4 ZFP36 ZFR ZFYVE16 ZFYVE9 ZMAT3 ZMPSTE24 ZMYM2 ZNF106 ZNF189 ZNF219 ZNF24 ZNF334 ZNF385A ZNF449 ZNF503 ZNF541 ZNF581 ZNF630 ZNF664 ZNF844 ZNFX1 ZZEF1

Column: 41598_2019_45777_MOESM22_ESM.xlsx-DMVs-Unnamed_11
Caption: DNA methylation (DMVs) commonly associated with genes regulating early development34 (Supplementary Information, Supplementary Table **S21**)  Supplementary_Table S21
Genes (493): ABTB3 ADAMTS1 ADCYAP1 ADGRB1 ADGRL2 ADRB1 AKIRIN2 ALCAM ALX4 AMPD3 ANGPT1 APOLD1 ARHGAP21 ARHGEF1 ARHGEF40 ARID2 ARID5B ARRDC3 ASCL1 ATF3 ATF4 ATN1 ATOH1 ATP2B4 BARHL1 BARHL2 BCL11A BCL11B BCL2L11 BCL9L BCOR BDNF BHLHE22 BHLHE40 BMP4 BMPR2 BOLA1 BORCS6 BSX C1orf94 C6orf62 CA10 CACNG8 CAMK2D CAV1 CBLN1 CBX3 CBX4 CCND1 CCND2 CD36 CD70 CDH11 CDK5R2 CDKN1B CDKN2C CDX2 CELF2 CEP95 CFLAR CHD3 CHRM4 CITED1 CITED2 COL12A1 COL1A1 COL1A2 COL4A2 COL5A1 COXFA4L2 CPEB2 CPT1A CRAMP1 CRMP1 CRYBA2 CRYBG1 CSK CSMD3 CTBP2 CTDSP2 CUX1 CYP26B1 DAB2 DBX1 DDX3X DLC1 DLX1 DLX5 DMRT3 DMRTA2 DRGX DUSP6 DYRK1A E2F3 EBF2 EBF3 EFNA5 EGR3 EHBP1L1 ELAVL2 EMX1 EMX2 EN1 EN2 ENOPH1 EOMES ERG ESRRG ETV6 EVI2B EVX1 EVX2 EXT1 FAM120B FAM78A FAT1 FBXL14 FBXL15 FEV FEZF2 FGF9 FGFR1OP2 FLNC FLRT2 FMNL1 FOSL2 FOXA1 FOXA2 FOXB1 FOXB2 FOXC1 FOXC2 FOXD3 FOXD4L1 FOXE1 FOXF1 FOXG1 FOXL2NB FOXO1 FOXO3 FOXP1 FOXP2 FST FZD10 GABRA6 GAD2 GADD45B GATA3 GATA4 GATA6 GDF6 GFI1 GPBP1 GRID1 GRIK3 GRK2 GSC GSE1 GSX1 GUCY1A1 H2BC5 H3-3A HAND1 HELT HES3 HES7 HEXIM1 HIVEP1 HMX1 HMX2 HMX3 HNRNPA1 HNRNPH1 HNRNPH3 HNRNPL HOXA10 HOXB8 HOXC13 HOXD10 HOXD12 HOXD8 HPSE2 HS3ST3B1 HTR1A ICAM5 ID2 IGF1R IGSF21 IKZF1 ING1 INHBB INSM1 IRS1 IRX3 IRX4 IRX5 ISL1 ITGA4 ITPKC JADE2 JMJD1C JUNB KCNK9 KCNN1 KDM6B KIF26A KLF10 KLF12 KLF3 KLF6 KLF9 KMT2A KMT2E KNTC1 LAMC1 LARP1 LASP1 LHX2 LHX3 LHX4 LHX9 LIMD2 LIN28A LMO4 LMX1A LMX1B LRFN5 LRP1 LRP2 LRRFIP1 LTBP4 LYL1 LZTS2 MAF MAFA MAFB MAML3 MAN1A1 MAP3K8 MAP4K4 MAT2B MBNL1 MCL1 MECOM MEIS3 MGME1 MIDN MLLT3 MMP17 MRPS18B MSL2 MSX1 MUS81 MYADM MYB MYC MYCN MYNN NAB2 NECTIN2 NEGR1 NEUROD2 NEUROG2 NFIB NFIC NIPBL NKX1-1 NKX2-2 NKX2-3 NKX2-5 NKX2-8 NKX3-2 NKX6-1 NKX6-2 NOG NOL4L NPR3 NPTX1 NR1H2 NR2E1 NR2F1 NR3C1 NR3C2 NR4A3 NR5A2 NRIP1 NRN1 NRP1 NTNG2 NXPH1 OLIG2 OLIG3 ONECUT1 ONECUT3 OSR2 OTP OTX1 OTX2 PAPPA PAX1 PAX2 PAX5 PAX6 PAX7 PAX9 PBX1 PCDH1 PCDH10 PCDH11X PCDH15 PCDH17 PCDH18 PCDH7 PCDH8 PCF11 PDE10A PDE4A PDGFRA PDX1 PHF21B PHPT1 PICALM PITX2 PKM PLEKHG2 PLXDC2 PLXND1 PNRC1 POU3F2 POU3F3 POU4F1 POU4F3 PPP1R15B PPP1R18 PPP1R9B PRCC PRDM12 PRDM13 PRDM6 PROX1 PRRX1 PSMG4 PTEN PTF1A PTGER4 PTMA PTMS PTPRG PUSL1 QKI QPRT RAX RBMS1 RBMS3 RBPMS RCN1 RFX4 RHOH RNF220 ROBO3 RORB RSPO3 RSRC1 RUMY1 RUMY2 RUNX1 RUNX1T1 RUNX3 RUSC1 RXRA SAE1 SALL1 SALL3 SAMD4A SCAF1 SERPINH1 SETD1B SETD5 SFMBT2 SFRP1 SFRP2 SHH SHOX2 SIM1 SIM2 SIN3A SIX1 SIX3 SIX6 SKI SKIDA1 SKOR1 SKOR2 SLC17A6 SLC18A3 SLC32A1 SLC4A10 SLC6A5 SLIT2 SLITRK1 SLITRK3 SMAD7 SMARCA2 SOX1 SOX2 SOX4 SOX9 SP5 SP8 SPARC SPESP1 SPRY1 SPRY2 SRGAP2B SRSF3 SSBP4 ST8SIA4 TBR1 TBX15 TBX18 TBX2 TBX20 TBX3 TBXT TCF4 TCHH TENM4 TFAP2A TFAP2B TFAP2C TFAP2D TGIF1 THOC6 TLE3 TLX3 TMC8 TMEM132B TMEM161B TMEM271 TMEM59L TMT1A TNFRSF1A TNS2 TOB2 TOGARAM1 TPPP TRA2B TRAF3IP2 TRERF1 TRIM8 TRIP10 TSC22D2 TSHZ1 TSPAN31 TSPEAR TTC6 TTC9C TUBB3 ULBP2 UNCX UPK2 USP24 VAX1 VAX2 VCAN VGF VGLL2 VIM VSTM2A VSTM2B WNK1 WNT1 WNT11 WNT3A YWHAZ ZBTB7A ZBTB7B ZC3HAV1 ZFAND5 ZFHX4 ZFP36L1 ZFP36L2 ZFPM2 ZIC1 ZIC2 ZIC5 ZMIZ1 ZNF217 ZNF423 ZNF462 ZNF521 ZNF536 ZSWIM6
